Paper: PMC8007772
Gene lists read by software from the paper's tables and supplementary files (Rummagene). Names were converted to human gene symbols, whatever the organism studied; row order is not kept.

Column: fimmu-12-597399.nxml--Gene_B; fimmu-12-597399.nxml--Normal; fimmu-12-597399.nxml--PBMC
Caption: database. Among these compounds, 16 target drugs were found according to the screening conditions (**Table 5**)  Known drug candidates targeting HT-SARS-CoV-2 and associated genesACE2DPP4FURINURINADAM17
Genes (11): AKT1 ADAM17 MYC TMPRSS2 GP2 FURIN CTSL SRC GAPDH TFRC DPP4
